Paper: PMC2933424
Gene lists read by software from the paper's tables and supplementary files (Rummagene). Names were converted to human gene symbols, whatever the organism studied; row order is not kept.

Column: v1.xml-Table_2-Gene_symbol
Genes (10): CAD, GCLC, CPS1, GLS, GLUD1, ALDH5A1, GAD1, GMPS, GAD2, ABAT
